Paper: PMC6195768
Gene lists read by software from the paper's tables and supplementary files (Rummagene). Names were converted to human gene symbols, whatever the organism studied; row order is not kept.

Column: NIHMS957257-supplement-Supplementary_Tables.xlsx-table_s2-Unnamed_6
Caption: classification, in vivo parameters and the experiments performed on each heart, see Methods and **Supplementary Table 1**
Genes (84): PSME1, PGAM2, TPM2, IDH2, PDCD5, SAA1, GPT, SNU13, HSP90AA1, RPL27A, CUTA, MYH11, ACSF2, LGALS3, RAB12, STAT3, MRPS35, COX17, ATP1A1, MARCKS, AKR1B1, TPPP, DNAJC11, UQCC1, CD163, GALK1, ATP2A2, SLC16A1, EIF1B, ATP1A3, ALDOA, ATP1B1, GOT1, MAP2K4, PFKM, FKBP4, PSME2, CSDC2, PERM1, SAR1A, FAHD1, MPI, STK4, PYGM, CD34, ANXA5, BCL2L13, RPL21, NAMPT, SRPRB, HIBADH, APOBEC2, EIF5, MYH6, HSPA1B, NHERF2, CRP, UBE2K, MT-CO3, SERPINA3, CHCHD4, CRIP2, CKM, DCPH1, RPL6, CNDP2, DSTN, RPL7, LYRM7, LGALS1, ACAD9, DECR1, BCAM, CHORDC1, VBP1, DBI, ENG, ENO3, RPL4, ACSS3, SIAE, CHCHD7, PALLD, PLIN4
